Gene lists read by software from the paper's tables and supplementary files (Rummagene). Names were converted to human gene symbols, whatever the organism studied; row order is not kept.

Genes (878): HOXA11, DYNLT3, PPP1R12B, LENEP, ZNF764, CENATAC, PSMB3, FNDC3A, RNASE12, CENPL, HSF2, PPIAL4F, NDUFS7, CAVIN1, HOXD11, RPS24, WDR4, ZNF680, NFX1, REV1, TRIM16, RGPD5, STK25, AAMDC, SCAF4, SPANXN1, ANKRD30BL, MAP2K7, CTNNA3, NECAB3, AMN, FOXRED2, KCTD19, SAMD5, HNRNPH1, SHISA4, PLEKHG2, PGP, TYW5, GAST, CSE1L, KPNA2, CITED1, ZNHIT2, EGF, UBN1, ZNF70, LENG9, DHRS13, DPP9, ZNF140, MAZ, GABARAPL1, GPR176, RNF112, LRRTM3, TIMM44, FBXO31, LRCH3, C9orf72, POLR2D, DUSP7, COX18, PRR22, ATP1A1, PLEKHA7, TBL2, ZNF521, FTL, NR2F2, RILP, ACTRT1, PTPMT1, SNRPE, SESN2, VMP1, MRFAP1, ZNF668, GNGT2, STRAP, KANSL1, NBPF20, MGST2, WAPL, MNMIP1, CCNP, FAM133B, DPYD, ACYP2, SF3A3, TBX3, CARD11, FCAR, TRA2B, SETD4, CDH8, HOXA7, ZNF580, KDELR3, TAF1, TEP1, DNAJB1, ZBTB47, KBTBD6, TIMM8A, ARL6IP1, OSBP, RAVER1, KCTD12, UNC50, MRPL17, UQCC6, SOX4, GPBP1, XPO5, TTC31, JUN, GRIN1, PHYKPL, ORMDL1, PMPCA, PGS1, A1BG, PTGES2, DALRD3, FRAT2, PPP4R3B, LUC7L, MCAT, MYH15, NFIA, HNRNPAB, TUBA1C, TAFA1, FAM186B, SLC26A7, PABPC4, DCT, CASP8AP2, RBM39, JRK, RBM12B, CCDC85C, HOXB9, SCAND1, TLDC2, STARD9, TOR1A, ILF2, FLAD1, SRSF1, CCNG2, RPL13A, RBX1, LRRC24, TMEM161B, H3C10, SRSF11, ZNF24, ZNF687, UCHL1, HOXA9, PRMT6, MSRA, ZNF142, CASKIN2, FCGR3A, TRIM7, LUZP2, CCNL1, ITGA1, XYLT2, KCNV1, PIWIL2, DNASE1, AKR7A2, ST3GAL2, CHSY1, DHCR24, SRSF3, KCNMA1, INPP5F, H1-2, SACK1A, RHCE, SEMA3C, RBM14, QRFP, SPEN, SLC1A5, SP3, BCAR3, GPX6, BCORL1, TASOR2, BCL2L14, COPS2, ZNF526, METTL26, FOLR3, DPP3, SEPHS2, METTL13, FOSB, COQ8A, PPP1R10, PDXK, SOS1, INO80D, RNF157, ZNF212, H2BC5, CYTH1, TIMP4, ZNF74, NUFIP1, SDC3, SCRIB, H2BC17, GJC1, ZNF574, PRELID1, ZNF322, PSMA3, EIF1, NAA35, DCLK3, PRPF38B, ZNF555, SMAD6, CCND3, YPEL1, ZBTB39, IRS4, CDKAL1, NRARP, PCNA, FHIT, RBM6, BUD13, SNX5, ZBTB18, OAZ1, MEMO1, DEFB115, ZNF655, BAMBI, ZNF512B, RHOB, SHCBP1L, TBC1D14, C6orf120, ADGRB3, ZNF503, DVL2, OR6S1, PLLP, PTN, NOA1, SULF1, MAN1A2, ZNF865, PIGV, FBXO5, ITGA2, SPATA33, RUBCNL, OR4D9, NPAT, INPP5E, ACIN1, GATA6, TBCC, MORF4L1, HJV, ELMOD3, CLSPN, SMARCC2, C6orf62, TRIP11, NUFIP2, C17orf58, SYTL2, MRPL12, TNFRSF1A, QTRT2, FAM199X, DRICH1, ZSCAN23, POU5F1B, STIP1, HOXA5, MDM4, SLC4A1AP, RPS16, HNRNPU, SSU72, BHMT, GDPGP1, TATDN2, PUM1, WSB1, PRR7, GLUL, CDCA4, H1-4, HOXA13, PID1, AP5B1, RABL6, GTF3C3, RSRP1, ARHGAP21, SRGAP2B, FIGN, HSP90AA1, LYRM2, HSF4, MMD, ASIC2, LASP1, TNRC6A, ATF4, HSPA5, TRMT9B, WASL, TRIM55, ZKSCAN1, HOXC6, DDX17, TLE3, NOP58, H4C8, DAPK3, STAB1, TXN2, EEF1D, CSDE1, FEM1A, MRPL42, DEK, HRH2, HSPH1, TSHZ1, HHIPL2, FCGR3B, ATG4C, CCDC102B, TCAF1, RBM15, EIF5, EME1, CDCA3, YTHDF1, THADA, PPP4R3A, YWHAE, MCL1, DSE, GATD1, TRIM3, STX18, VAPA, GCA, LSM3, GGPS1, HNRNPA2B1, MAGI3, BAG3, NOB1, CCDC91, CCDC137, SLC26A5, TTC29, ANG, PTH2R, PTBP2, FER, CBX1, PLXNA3, C11orf58, ACSF3, CHST12, RPS6KC1, PRPF8, CSMD1, TOX, MED13, ANKRD42, ZIC5, PLCB4, LY6G5B, XPO1, THAP7, YBX1, CENPP, HOXB8, GSPT1, EEF2K, IPO11, HSPA1B, BRD4, VMA22, RPS6, LRP3, TSPYL2, TMEM243, FOXC1, TREX1, RHOG, H3C2, HSPA8, TBC1D16, TOPBP1, QPRT, GPD2, UTP11, DACH1, FUT5, RPLP1, OR51L1, EIF5A, NCBP2, NDUFC1, ZNF133, OR1F1, TRIM28, EXOSC6, SLC5A1, ZNF446, SLPI, DHX32, LRRC41, SRD5A3, CCNT2, KMT2D, AMOT, RXRB, IRF2BP2, MSANTD1, ADARB1, IRF2BP1, ALG10B, WFS1, CAMLG, PWP2, TMEM203, TTLL4, AMD1, ERVFRD-1, SPECC1L, DRC8, TMEM191B, MAP1B, ELOB, CDK2AP1, NDOR1, DDX3X, TANK, SLC6A14, HNRNPA0, GMPS, MAP1LC3B, ZNF397, EP300, MFSD11, H2AX, UBA52, JPH1, BRPF1, SCAI, TRIR, SEMA6D, RPS29, ZFX, CDH20, EPHX3, STX6, PPP1R15B, TICRR, RAB40C, FASTK, SCML1, ALOXE3, BTBD7, CARNS1, CCDC59, XRCC2, ZNF276, CDIPT, OR11H12, DNAJC30, RNF34, REPIN1, RTL8A, GABARAP, PDHA2, ATPSCKMT, SNAP47, SPDL1, SEMA6A, ROBO1, CNOT4, C1QL4, TMEM88, EBLN2, SRSF10, DSTYK, SOX12, CSNK1A1L, LRFN1, TSC22D2, SPEM1, CLK1, CD70, ADGRL4, SCAND3, DRC11L, RRP1B, POM121L2, SIRT5, CRKL, INIP, AKAP8, OTUD5, ZNF581, SLC33A2, FBRS, CENPX, ANKLE2, ABI2, MYSM1, HNRNPC, TBC1D4, LMTK2, POLG, BTBD19, H2BC13, ETNK1, ASAP1, CCDC171, FEN1, H2BC12, DDX55, LGALS3BP, JMJD8, EVPL, UBB, RTL8C, DGCR8, PI4KA, CDC14C, PSD, PI4K2B, IPO13, TTC4, NOC2L, PPP1R42, ZIC4, H2BC21, SAMD11, WDR74, ATP5PF, CEP78, PPP1CC, HACE1, ATG9A, TPRN, STOX2, ZNF768, RAB3B, HOXA4, H2BC11, RENBP, RPP14, GNA15, SDR42E1, MCOLN1, C19orf44, POLI, KNTC1, DEGS1, HSD3B7, SRSF2, H2BC18, OR2B2, NCKIPSD, SF3B4, CBX6, RHNO1, RAB33B, PRMT2IP, FRMD4B, EDIL3, RNF40, ZBTB17, SFT2D3, RNF138, WEE1, PPM1H, TUBB4B, PIBF1, TIAL1, SATB2, MED19, RPL27, CDC42BPA, SFPQ, BLTP2, PNRC1, PTRHD1, COASY, RPL23, GPS1, TXNL4A, ZNHIT3, SGCD, PANK4, CREBZF, ZNF692, PPM1B, ANKRD13C, GREB1, RRAGA, HECTD1, MKRN2, FJX1, CFAP126, DHX9, RAB11A, CTNND1, WNT11, CARD14, IMPDH2, AMH, SLC25A43, PABPC1, WSCD1, TEAD1, ZNF408, KCTD2, BTRC, COX11, GUSB, SNTB2, H2AC17, ACBD6, MCM7, CCSER1, FUOM, TENT4A, DNAJC1, MAPK1IP1L, BTLA, CAND2, NDUFB2, JTB, CCT6A, GTPBP3, PFKFB3, FAAP20, TONSL, CSNK1E, UBAP2, MME, EEA1, GLUD1, ADAMTS1, SETD1A, CEP85, ARMCX3, PPM1M, CFAP20DC, EXOG, TMEM265, ZFP36L2, ASH2L, TAF7, SETD5, WDR73, CLINT1, HS3ST3A1, PPP2R5A, SLC6A15, MZF1, POLR3E, SOD1, TRPM6, SUGP2, TECRL, ZIC2, KIF13B, POU4F1, CCDC154, ZNF79, NPDC1, RPLP2, ATF7IP2, NME3, PDXP, EP400, TRMT44, SPACA5B, DIDO1, CLDN25, CIAO1, ZSWIM8, PSMB1, ZKSCAN8, MARS2, ACAT1, UPF1, SLC37A3, WNK1, CCDC8, RBM23, CCT4, SRSF7, MARVELD1, RPS23, SLC25A4, MLXIP, SAP30, IGHMBP2, BNIP3, CDK9, SRSF6, SLC1A3, BCL7A, RPS19, ST3GAL6, IL32, PRSS16, E2F3, PRCC, TBC1D32, GMNN, CENPW, NHSL3, URB2, SPRING1, UBA1, DYRK2, RAB39A, ADAR, NSUN6, DERL1, S100A13, ASPM, LMAN1L, GPR75-ASB3, SOX2, DGKQ, VHL, AP1G2, SPATA2L, PCF11, GPS2, C12orf57, HHAT, ANXA7, PGAM5, CDCA5, GAS1, OFD1, UBAC2, RPS11, ARFGEF1, HSPD1, NDRG4, KIF18B, TIMM13, ZNF703, U2AF2, ZNF492, SLC25A39, TUBB, WBP4, RTL6, PLXDC1, LDB1, CCDC85B, ESYT1, AKIRIN2, TAF5L, TUG1, GON4L, ZNF277, AEN, CABLES1, UQCC1, MCCD1, RANBP1, HMGN4, MYO10, FAM3A, ZNF506, RBM4, BRD2, CSNK1A1, ESPL1, DZIP1, GCNT1, WDR7, SPHK1, UNC119, USP1, ZNF554, TFPT, NCAPG2, IGF2BP1, NOP16, SEC14L1, PTEN, CRIP2, FAM222A, MRPS18A, BTG2, PSMB4, FLNA, FBXL5, SLIT2, TAF4B, THAP4, CGGBP1, LRTM2, AP1M1, ZNF184, ZNF613, LYPD6, LRRC14, ARL4A, TRMT11, TLE1, RTL5, GPAA1, RECQL4, HOXD10, NAGLU, GALNT11, C11orf24, DPH2, GPATCH4, NCDN, PPP1R14A, FOXN3, HOXC4, CKB, CENPS-CORT, RPS25, SLC25A28, STX11, ABT1, NUCKS1, MC3R, ASPNAT, RGS18, ACTG1, CKS2, NOL4L, RCC1, TARS2, PAXBP1, PILRB, SENP7, POLQ, H3C6, OVCA2, ST8SIA3, HACD4, FMC1, GNAS, ARID4B, GK3, TMPRSS12, STPG4, WDR6, MAF
Column: 12967_2023_3947_MOESM2_ESM.xlsx-RBM15_targets-targetgene
Caption: performed. The results of co-expression analysis demonstrated that CBLL1 expression was significant correlated with **2**  Additional file 2: Table S2. Targets of CBLL1, RBM15, and YTHDF1 from m6A2Target database

Genes (812): PRPSAP1, MDC1, PLIN2, COX15, WIPI2, ENDOG, STOM, SCRIB, QNG1, INSIG2, PGS1, UBXN2A, SF3A1, SLC35E3, FLVCR2, TLE5, NCOA7, YWHAH, FAABTP, IQGAP1, FIG4, ZNF341, ALG6, ZNF189, KIF23, CPEB4, VPS45, PRMT5, BRSK1, C9orf78, ZFYVE16, GART, ELL, ILF3, CRAT, ZNF791, CIRBP, RFX5, MAN1C1, FAU, CBX6, TTF2, SPOP, ALPL, SENP6, GAB2, OSBPL2, ZBTB34, BRWD1, AXIN1, SIN3A, GTF2IRD2B, SAMD4A, RUVBL1, RBM10, SFT2D1, ATP6V1B2, HSD17B12, ZDHHC6, GMEB2, RB1, IKZF5, SETD1A, SEPHS1, PDSS1, ENSA, PAAF1, DPYD, CBX3, HNRNPA0, VOPP1, DOCK8, POLA2, FAM43A, ZDHHC3, CMKLR2, ARFIP1, OSBPL11, SH3GLB2, ATP13A1, ZMPSTE24, ZNF580, KRCC1, FASTKD5, PPP1R2, ADAM9, TUBB, COQ2, NUDCD3, SNIP1, GOLGA3, GCHFR, USP3, FAM3C, DPM3, PAK1, LCMT2, ZNF140, UBE2G1, CSNK1E, SEC61G, RBM15, GMCL1, ANKRD10, SNRK, TRIM4, PSME3, SIL1, ZNF175, SLC38A6, USP37, GRINA, U2AF1L4, KLHDC3, HEBP1, NCOA5, TSEN2, MIDN, AP1S2, EP400, ZNF687, TSR2, RNF115, DPP9, SCRN1, NMT1, SETDB2, SAMD9L, CALM3, LUZP1, SF3B2, HELQ, SMC4, CUEDC1, MGST1, P4HA1, SLC10A3, RANGAP1, CCT7, TRAPPC2L, NFE2L1, SPATA13, PSMC2, COPB2, BCL7B, UBB, RBM14, ST3GAL1, ZNF692, COG6, RIGI, MLEC, CDC7, MAP2K3, NADK, FSTL3, NOLC1, CLDND2, DOCK7, ISCA2, LY6E, MAX, RAB4B, SNRPB, SYF2, SAMD9, GM2A, ROM1, SSBP4, PNPLA8, GTF3C2, ZNF219, CALHM6, TM9SF2, BAZ1A, ZDHHC18, MYB, TCEA2, NCAPD3, ASS1, FURIN, EBP, TBXAS1, NUFIP2, SKP2, SOCS4, RNASEH1, ACAD10, SSBP2, REXO2, ARMC1, LARP1, DCP1A, TMEM216, MRFAP1, FBXO4, PTGES, BRD7, IKBKB, DNAJA4, ZNF672, GOT1, ALOX5, CAMLG, ADAT1, TRPM2, ACTR3, PRC1, ABAT, AIMP2, PNKD, SESTD1, NEU1, FEM1B, CLDN23, ITPRID2, EYA3, IFI16, NUP37, SLC46A3, TBC1D4, TMEM127, TOM1, AARS1, ECHDC1, RELB, RAB2A, ASCC3, GRK6, SLC35F5, SNX14, DUSP10, CCDC12, GLS, MGAT4B, YTHDF1, BCOR, EIF4G3, FTSJ3, PCK2, LYST, CLN5, HIRIP3, LPP, CLEC16A, ANKS1A, ABHD3, LEPROTL1, COP1, CYB5B, SACM1L, IDH1, ATN1, DHRS3, ASF1A, KLF3, CARD9, RELA, HMG20B, TBC1D9, METAP1, PPARGC1B, CMTM3, RBM38, CXXC5, FOXP4, TRPV2, IRS2, ELMOD2, RBM3, SELENON, TCF20, ADSS2, ATG7, ATXN1L, ARMC7, DNAAF10, CENPB, PARP1, TRAF3IP3, ATPSCKMT, TAF6L, AMD1, NUDCD2, YWHAZ, SMUG1, ARPC5, FASTKD4, CTNS, PDLIM7, DDX59, ETFB, NAB1, NXT1, SPOCK2, SPHK2, ZNF358, BIN1, HSPD1, TYK2, ZSWIM6, MAT2A, FUT4, CD7, FAM89A, IPO13, NET1, CIC, ZNF146, KCTD6, PLEKHM2, LEMD3, PISD, GATAD2A, DBP, UBE2L3, DTX2, GNB2, APEH, TARS1, GRPEL1, ZNF621, BCDIN3D, THOC3, SWAP70, RBM47, TAPT1, LGALS2, WWP2, PDCD6, ABL1, AGPAT5, TCF3, CKAP4, FERRY3, PHF20L1, SLC6A12, ANKRD46, RANBP3, INO80C, LZTR1, SLC3A2, LARP4, AGL, ARIH2, RAD23B, ENOX2, HTRA2, APTX, APOBEC3C, BCS1L, AIDA, SLC16A3, SH3BP4, SP3, SLC25A36, PXN, VPS26C, KIDINS220, ECE1, NR1D2, KPNA6, HMGB2, RELT, PHF12, CASP6, NFIC, PATL1, HPS3, AASDHPPT, SNX8, CDC14A, YEATS2, CHRAC1, SLC43A3, MGST2, KLHL22, SNUPN, HCCS, DEDD, CEMIP2, TUBA1A, ELK4, MAP7D1, UBXN6, ATF1, NAPG, PIGG, ATP6V1D, DPP7, PRMT2IP, MRE11, RUNX1, LYRM1, NIN, TM2D2, CASP1, TFIP11, EPN1, ZNF34, ZMYND19, FANCE, TRIM8, CKAP5, RRAGC, PPP2R5B, HSPA1L, MFSD1, PPP4C, RAB10, PRR7, MTCP1, NOD1, LYAR, YWHAG, SS18L1, CASZ1, FAF2, MTR, ISCU, SEMA4B, ADIPOR2, AP4E1, SLC25A37, WDR59, LRRC57, C1orf174, WDR6, GPI, ZNF136, MED26, NUAK2, TBCE, SMARCA5, RFLNB, H1-0, TMEM131, SNX17, YY1AP1, MSRA, IFNAR1, NR1H3, COX7A2, APOM, TMEM9B, HMGXB4, SCAND1, CIRSR, BMF, INTS12, IRF1, CLCN3, INTS9, HSDL2, CLP1, NEXN, SLC16A5, ACTR2, MRPL46, ZNF721, BUD31, STRN, FAM168B, GPAA1, SMG1, ZNF609, ZDHHC16, VCP, FOXJ2, SF1, SNRPA, CNPY4, CYC1, KLHL36, ZNF581, C1GALT1C1, SLC61A1, SYT15, OPRL1, DYRK2, RLF, TMEM184C, MAP3K3, ATP11C, TCEAL3, ERICH1, KIAA0040, ILK, VAV3, LYRM2, PID1, CDC42SE2, LMAN2L, JARID2, USP12, IREB2, FOS, MICB, E2F2, CYREN, ZRANB1, TNIP1, SIRAL2, PIK3IP1, MCM3, RAB1B, CCDC69, RAPGEF1, TTC27, NDUFA8, DDX60L, AHSA1, CLTB, ZNF766, OLFML2B, ZFP90, THADA, AURKA, SYPL1, BRMS1, AFF4, PSMG4, REEP5, WAC, RNF38, PPP1R16A, SLC2A1, BMS1, GON4L, CCDC77, OCEL1, NTAN1, HPS5, POLG, SLC25A25, CAPZB, GOT2, POLR3B, AKAP8, TST, HMOX1, MLYCD, RAB7A, DNMT1, BCL11A, MAP7, CDR2, PDZD8, VSIR, TMEM38B, EDC3, SLC35A5, RALGDS, UGCG, GGH, P2RY2, NECAP2, GTF2F2, TARS2, MAP3K2, VAT1, MTCH1, BICRA, RHOB, PHF19, SH3BP5L, CDKN2D, FOXO4, NNT, ICMT, RBBP6, MT1X, SMARCA2, EXOC2, GNG5, ARMC10, MAP2K1, CHM, BAD, FBXO8, INTS8, LYPLAL1, ZNF317, TGM2, RNF8, ZNF598, DDX1, SNX2, FBXW7, RNF135, JPH2, TMCO1, FBXO46, PPME1, ISY1, APPBP2, MGAT2, OAS1, AHNAK, ENY2, VCF1, RXRB, RTN1, CS, TEX10, SAP30, PDSS2, MAD2L2, UBN1, FRAT2, SNAP23, TRIB3, C6orf136, EIF2B4, NACC2, CBR4, AKAP8L, ARL2, IER5L, VPS18, CHD7, CTBP1, ZDHHC1, MAP2K4, FMNL1, GBA2, STK36, ZC3H7A, PMF1, ZNF23, TLE3, PCTP, RCE1, FBXO5, RC3H2, RPGR, DDAH2, HNRNPAB, ZBED4, SLC27A3, GAK, ZMYND8, PLEKHO1, CRIPT, FBRS, PHF14, TTYH3, INTS2, DGCR8, DICER1, WASHC4, UBP1, C6orf120, SRXN1, TTC33, TRIAP1, KLHL18, FNDC3A, NCDN, HPCAL1, MRPL1, RNF123, LPXN, RNF166, RIN2, SMARCD1, AKIRIN1, GAS6, AFG3L2, ACAT1, GFPT1, SLC25A29, TDRD7, ZNF613, S100P, RNF146, DNAJC17, ITGAE, PHB1, CHCHD4, IL16, FDFT1, SMARCAL1, MRFAP1L1, RHBDD2, UBE4A, CDK9, COTL1, CBX1, SPOUT1, UBA7, RB1CC1, SCAP, FAM111A, TTC9C, SMPDL3A, SNN, ZNF326, KRT10, PCIF1, ETNK1, XPC, PHC2, MNT, CHN2, RRP1B, MKNK2, PPP1R14B, SNAPIN, TBC1D24, SLCO3A1, GABARAPL2, RNF34, PAQR8, INTS7, SPEN, KIF22, PLEKHO2, TAF12, NLK, LAMP1, ELOA, SMARCAD1, WDR7, RNF26, NAGK, NSD1, RHOF, TEX2, MT1E, TMEM79, SEMA4D, SPIRE1, SH3BP1, CCDC90B, TADA2B, FOXK1, INPP1, ZNFX1, LMTK2, STAT6, HCFC1R1, ARHGAP18, POLR2D, RIC8B, RNF7, SLC33A1, SIVA1, LYN, CTNNBIP1, ST6GALNAC4, MRPL51, CHLSN, ANKRD40, CBY1, TSC22D4, PMS1, DAZAP1, SLC26A6, FARSA, CHD9, CHMP2A, XPR1, CD82, NDUFS3, BRPF1, RFX2, MAPK3, ACVR1, OTUB1, PFKFB3, DDX60, ATP6V0E1, ITPKB, TMC6, HTT, FOXJ3, WIPF1, OXR1, TMEM250, SETDB1, EHBP1, TRERF1, REXO1, SMAD6, P4HB, FKBP4, BBS10, ASPH, TMEM43, PCID2, ZBTB43, CYP1B1, SUPT5H, ACP3, TXNRD2, UBXN2B, ZCCHC14, TTLL12, NENF, COMMD3, TATDN2, ERGIC3, CDCA4, VAMP4, ZGPAT, PKN1, CYRIA, TDP1, MTAP, MICAL2, ZW10
Column: 12967_2023_3947_MOESM3_ESM.xlsx-CBLL1-target
Caption: performed. The results of co-expression analysis demonstrated that CBLL1 expression was significant correlated with 2**3**  Additional file 3: Table S3. Targets modified by CBLL1, RBM15, and YTHDF1 in MG (|r|>0.5, P value<0.05)

Genes (138): GMPS, MAP1LC3B, BRPF1, DYRK2, BUD13, ASH2L, CCDC59, SLC37A3, ADAR, CTNND1, IPO13, CSNK1E, WDR6, CYTH1, DDX17, CNOT4, RBM6, SAP30, BAG3, NCDN, GNA15, SLC33A2, HNRNPAB, TLE3, AKAP8, FRAT2, DPYD, STX6, WDR7, SMAD6, HSP90AA1, LSM3, IPO11, MED13, AMD1, MGST2, PPP1R10, SCML1, WNK1, RGS18, SIRT5, CLINT1, PRPF8, ATPSCKMT, HSPD1, PRMT6, POLR2D, PID1, CBX6, PRR7, ZFP36L2, ETNK1, MAN1A2, MED19, UNC119, SETD1A, WASL, STRAP, ZNF668, PGS1, SPATA2L, ZNF687, GON4L, EP400, ZNF24, SLC25A39, TIAL1, HSPA5, RNF34, ATG4C, GCNT1, HNRNPA0, MME, RHOB, SEMA3C, TFPT, SOS1, LYRM2, AP1G2, VAPA, RBM39, PFKFB3, ZNF140, RPS6KC1, XPO1, ARHGAP21, THADA, SP3, UBA1, RXRB, MORF4L1, DGCR8, C6orf120, UNC50, YTHDF1, NUFIP2, CDCA4, UBAC2, RBM14, GCA, POLG, MRFAP1, GSPT1, TBC1D4, ARMCX3, MSRA, PUM1, MMD, CAMLG, LMTK2, PI4KA, TRIP11, ZNF613, HNRNPC, PCNA, RGPD5, TATDN2, SF3A3, METTL13, RPS29, TARS2, NUCKS1, HSPH1, RRP1B, ARFGEF1, RNF138, SEC14L1, CIAO1, ZNF580, GGPS1, ANG, PTBP2, FNDC3A, PRPF38B, SLC1A5, SPHK1, RBM23, WSB1
Column: 12967_2023_3947_MOESM3_ESM.xlsx-RBM15-target

Genes (528): VDAC3, SMAD3, ZNF766, ZBTB34, JARID2, FBXL12, SLC15A4, HMGXB4, CCDC117, BLTP3A, SAP30L, SPG11, NOLC1, KLHL36, KIF5B, RPS3, BRPF3, PI4KA, THAP12, NDUFAF3, NACC2, ST6GAL1, RANGAP1, RGS18, RSL24D1, GAB2, ZNF629, OPN3, PDCD6IP, MDH1, TRIM11, TCEA2, PLEKHF2, SMAD6, NTAN1, PGM1, COPS5, RFX2, USP13, VCP, LXN, IP6K1, BAP1, MAF, ENY2, FYB1, ARHGEF7, TMEM131L, CDR2, SAP18, TBC1D10C, DEDD2, GRK6, NHLRC3, MORF4L1, RRP8, GART, SLC26A11, DHX36, YME1L1, CEP170, CYB5A, ING1, WDR37, DNAJC3, RNF20, MAP2K4, NDUFAF1, BRMS1, PSMD8, KLHL24, CNOT10, CNDP2, MKRN2, NUAK2, SLC35B3, PXN, CIRBP, CDCA4, ZNF580, RPL22, ERF, ACP2, SNAPIN, NEXN, TUBB, BCOR, CLASP1, LRRC8A, FLVCR2, NAGK, ZNF317, FAHD1, MAD2L1BP, IER5L, ELF2, APBB1IP, ATXN1L, TLR6, ZNF211, ADAM10, VAV3, RAF1, AARS1, ACAD9, RPUSD3, STK38, PHF14, WNK1, SLC35E3, ZNF627, PAQR4, TSSC4, SPIRE1, TCEAL4, MED23, EIF3F, INTS6, FHIP2A, ALG6, ITGAE, RHBDD1, FAM107B, FEM1B, CSF1R, ADIPOR2, ARHGEF3, PSMA4, UIMC1, PRKD2, TOM1, RAB40C, SLC25A25, PLEKHO2, RPSA, POLR1D, SPEN, RBM14, ZSWIM1, RPS21, WASL, CARHSP1, MAT2A, CAMSAP1, NKIRAS2, GOLGA7, DEF8, KCTD6, ABHD2, PLEKHM2, RARA, RLF, TLR5, USP39, ATM, LDLRAP1, HSP90AA1, ASB8, SERTAD3, NUCKS1, GGA2, BMAL1, BRPF1, PSMD2, FAM20C, IGSF6, GTF2H5, CTSC, SPIN1, MED7, ZDHHC6, P4HA1, TMEM131, KTI12, CBX1, MYO18A, MTHFR, CSNK1E, VPS35, RBM17, ATG4A, FNIP1, RAB10, ABRAXAS2, TRAF3IP3, ENC1, LIN54, GOSR2, RUNX3, KLHL18, GNPDA2, CDC42EP4, BMF, TMEM250, RPS6KA2, AP3S1, SMARCA2, ZNF777, SYVN1, TINF2, SMUG1, PDS5A, FBXO11, SH3BP4, PLAC8, LLPH, E2F2, RBL2, TATDN2, CLP1, TBC1D24, SLCO3A1, ZBED4, ATP6V0E1, PPM1B, P2RY2, RAB9A, TDRD7, COQ9, TMEM11, P4HB, DENND4A, CFAP298, PI4KB, EIF4A3, POLR2C, ITCH, SETD1A, ELF4, PNPO, RNF26, RAB8A, NUDT9, CCDC90B, CUTC, MRPS10, SENP6, ADNP2, CMKLR2, UBFD1, SCRN1, ZNF511, RPS29, TMEM97, SF3B2, NCOA4, TMEM187, ELL, TXNDC11, ZBTB33, ACTR2, CYLD, FASTKD5, RPS9, RNF7, GIT1, MTHFD2, BRD1, C1GALT1C1, C3orf38, NFIC, BICRA, DYM, ARAP3, FOXJ2, CRTC3, CPD, SRBD1, FAM168B, ARPC5L, DSTYK, FBXO7, DDX10, KLF11, PARP1, RNFT1, EPN1, ARHGEF6, AHNAK, ZNF146, PGM2, RELB, GPRIN3, CKAP4, SAMD8, BAG5, ZGPAT, COQ5, IREB2, GRPEL1, LEMD3, SMARCAL1, TRAK2, ACOX1, SAMD9L, BRF2, SLFN11, UBE3C, DDA1, DAPK1, NETO2, CHMP1B, PHAF1, SGSH, HADH, XPO1, NCOA7, CENPB, GMFB, CHMP4B, GATAD2A, YOD1, ZNF672, APOM, TFAM, CBX6, C1orf174, ITPR1, ZNF697, CHCHD4, CPT1A, IFI35, UBA7, SFT2D1, SERTAD2, CXXC5, ZNF687, MSRA, APBA3, SLC25A43, RNF216, LRRC42, MKKS, RUSC2, FDX2, ELOA, UGP2, TRIM8, ZNF136, CCDC86, RAB43, EPRS1, KHNYN, ECE1, TLE3, NECAP2, PDCD4, UNC13D, ACVR1, BUD31, INTS3, PANK2, SEC14L1, DDX18, VAMP3, DERA, PTPN11, SEMA4D, RBM15, KDM5B, FAM53B, TFCP2, TMPO, GNE, HSPD1, RAD23B, RNASEH1, AKAP8, BAG4, IFNAR1, LRPAP1, HNRNPAB, NME4, CCT7, SNAI3, TUG1, SNX19, BTK, FAF2, GYPC, ANXA7, BLTP3B, FBXO28, LPP, ARID3B, CASZ1, SMARCA5, PURA, ANKRD49, GMEB2, NUP54, FIG4, MRPL51, DNAJC13, NSF, LNPEP, DAD1, MTIF3, DDX28, TMEM165, PARP12, VPS35L, VPS8, ISCU, CLEC16A, ATXN1, PIK3IP1, FOXK1, SLC25A39, TUBGCP2, RBM3, PLPBP, RAPGEF1, THUMPD2, KBTBD4, TBK1, PIP4K2A, SLC61A1, STAT2, KRT10, ZDHHC16, DYNLL1, SLC30A1, ATP6V1B2, JAK2, CYP27A1, RTN1, RNF10, ALG8, FAM111A, PSMC2, RO60, AK2, RETREG2, ZBTB7B, NOL6, WASHC5, PDS5B, ANKIB1, ZNF598, WDR26, SEC23B, IRS2, ZC3H14, VCF1, KLF13, AMZ2, SEC63, MED10, ACVR1B, HSPH1, ZNF746, BTG1, SYF2, ATE1, ATXN2, PHB1, GDAP2, NFKB1, FOSB, RHOU, SLC6A6, TOMM70, HINT1, CD99L2, UBE4A, CWC15, SLC66A3, TRAPPC3, SIK1, ZNF212, ZBTB22, FGFR1OP2, PRDX3, NDUFA8, SLK, CLCN3, GATD3, TADA2B, RPL36AL, SLC16A3, ZNHIT6, HMG20B, SH3BP1, MRPL44, VGLL4, MRPL24, ARRB1, ZNF395, SIN3A, MYOF, MED28, ZMYND8, ATP6V1D, INO80C, LCOR, QTRT2, CTNND1, ARHGAP9, PDE7A, NDST2, MED20, VCL, GSPT1, COIL, ARID4A, SETD1B, MYO5A, TBCA, DYRK2, SLC23A2, BTN3A2, CRTC2, ST13, ZDHHC7, H2BC21, PHC3, RAB11FIP2, FMO5, MAP3K1, SLC16A5, C18orf21, C8orf76, GUSB, GPBAR1, ZNF207, LARS1, MRPL33
Column: 12967_2023_3947_MOESM3_ESM.xlsx-YTHDF1-target

Paper: PMC9983271
